Paper: PMC8103725
Gene lists read by software from the paper's tables and supplementary files (Rummagene). Names were converted to human gene symbols, whatever the organism studied; row order is not kept.

Column: FBA2-3-334.nxml--Downregulated
Caption: we used primary human umbilical vein endothelial cells (HUVEC) to study the effect of HKi**2**  RNA‐seq analysis of HUVEC transcriptome after treatment with HKi2. List of the top 50 up‐ or down‐regulated genes in HUVEC from treatment with HKi2 (75 μM) for 24 h compared with vehicle treatment (DMSO)SymbolDEPP1FAM111BADGRF5RRM2PPP1R16BLRRC17GIMAP8LYVE1MCM10CD34DIPK2BZNF367E2F1PALD1MCM4GIMAP4ORC1EMCNANGPT2SOX18TNFSF15PDGFBTM4SF18EXO1TFPI2CSGALNACT1GBP4FABP4POLE2DHFRCCNE2GIMAP7DHCR24NESFADS2CCL2MCM6CASP12MYBL2RARBCAV1TYMSGDF3E2F2CDCA7LXNTCF19CYP26B1MCM2APLN
Genes (50): ADM2, AOC2, ARRDC4, ATF3, ATP6V0D2, BEX1, BEX2, BMP2, CEBPB, CHAC1, CLDN1, CXCL2, CYP1B1, DDIT3, DDIT4, DUSP8, ERFE, GEM, H2AC6, H2BC21, HGFAC, HMOX1, HOXB9, HSPA6, IL13RA2, LURAP1L, NGFR, NIBAN1, NKAPL, PAPPA2, PPP1R15A, PTGS2, PTPRH, QNG1, RAB39B, RASGRF2, RND3, SAT1, SESN2, SLC6A9, SPX, STC1, THBD, TMEM45B, TMIE, TRIB3, TSLP, ULBP1, VIP, ZNF365

Column: FBA2-3-334.nxml--Unnamed_5
Genes (50): ADGRF5, ANGPT2, APLN, CASP12, CAV1, CCL2, CCNE2, CD34, CDCA7, CSGALNACT1, CYP26B1, DEPP1, DHCR24, DHFR, DIPK2B, E2F1, E2F2, EMCN, EXO1, FABP4, FADS2, FAM111B, GBP4, GDF3, GIMAP4, GIMAP7, GIMAP8, LRRC17, LXN, LYVE1, MCM10, MCM2, MCM4, MCM6, MYBL2, NES, ORC1, PALD1, PDGFB, POLE2, PPP1R16B, RARB, RRM2, SOX18, TCF19, TFPI2, TM4SF18, TNFSF15, TYMS, ZNF367
